Source: Rummagene, which extracts columns of genes from supplementary tables. Genes are given as human symbols even where the study used another organism, and not in the table's order.

Genes (32): OR1A1 OR1A2 OR1B1 OR1C1 OR1D2 OR1D5 OR1E1 OR1E2 OR1F1 OR1G1 OR1I1 OR1J1 OR1J2 OR1J4 OR1K1 OR1L1 OR1L3 OR1L4 OR1L6 OR1L8 OR1M1 OR1N1 OR1N2 OR1Q1 OR1S1 OR1S2 OR2A1 OR2A12 OR2A14 OR2A2 OR2A25 OR2A4
Column: jf3c08230_si_001.pdf-1-Receptor; jf3c08230_si_001.pdf-1-Haplotype

Genes (34): OR2A5 OR2A7 OR2AE1 OR2AG1 OR2AG2 OR2AJ1 OR2AK2 OR2AP1 OR2AT4 OR2B11 OR2B2 OR2B3 OR2B6 OR2C1 OR2C3 OR2D2 OR2D3 OR2F1 OR2F2 OR2G2 OR2G3 OR2G6 OR2H1 OR2H2 OR2J1 OR2J2 OR2J3 OR2K2 OR2L13 OR2L2 OR2L3 OR2L5 OR2L8 OR2M2
Column: jf3c08230_si_001.pdf-2-OR2A4; jf3c08230_si_001.pdf-2-OR2A4-R238C_V250F

Genes (27): OR2M4 OR2M5 OR2M7 OR2S2 OR2T1 OR2T10 OR2T11 OR2T12 OR2T2 OR2T27 OR2T29 OR2T3 OR2T33 OR2T34 OR2T35 OR2T4 OR2T5 OR2T6 OR2T7 OR2T8 OR2V1 OR2V2 OR2W1 OR2W3 OR2Y1 OR2Z1 OR3A1
Column: jf3c08230_si_001.pdf-3-OR2M3; jf3c08230_si_001.pdf-3-OR2M3_1

Genes (28): OR3A2 OR3A3 OR4A15 OR4A16 OR4A47 OR4A5 OR4B1 OR4C11 OR4C12 OR4C13 OR4C15 OR4C16 OR4C3 OR4C45 OR4C46 OR4C5 OR4C6 OR4D1 OR4D10 OR4D11 OR4D2 OR4D5 OR4D6 OR4D9 OR4E2 OR4F15 OR4F17 OR4F21
Column: jf3c08230_si_001.pdf-4-OR3A2

Genes (27): OR3A3 OR4A15 OR4A16 OR4A47 OR4A5 OR4B1 OR4C11 OR4C12 OR4C13 OR4C15 OR4C16 OR4C3 OR4C45 OR4C46 OR4C5 OR4C6 OR4D1 OR4D10 OR4D11 OR4D2 OR4D5 OR4D6 OR4D9 OR4E2 OR4F15 OR4F17 OR4F21
Column: jf3c08230_si_001.pdf-4-OR3A2_1

Genes (30): OR4F5 OR4F6 OR4K1 OR4K13 OR4K14 OR4K15 OR4K17 OR4K2 OR4K5 OR4L1 OR4M1 OR4M2 OR4N2 OR4N4 OR4N5 OR4P4 OR4Q3 OR4S1 OR4S2 OR4X1 OR4X2 OR5A1 OR5A2 OR5AC2 OR5AK2 OR5AN1 OR5AP2 OR5AR1 OR5AS1 OR5AU1
Column: jf3c08230_si_001.pdf-5-OR4F3_4F16_4F29; jf3c08230_si_001.pdf-5-OR4F3_4F16_4F29-R310K

Genes (28): OR5B12 OR5B17 OR5B2 OR5B21 OR5B3 OR5C1 OR5D13 OR5D14 OR5D16 OR5D18 OR5F1 OR5H1 OR5H14 OR5H15 OR5H2 OR5H6 OR5I1 OR5J2 OR5K1 OR5K2 OR5K3 OR5K4 OR5L1 OR5L2 OR5M1 OR5M10 OR5M11 OR5M3
Column: jf3c08230_si_001.pdf-6-OR5AU1; jf3c08230_si_001.pdf-6-OR5AU1-L117F_I299V

Genes (33): OR5M9 OR5P2 OR5P3 OR5T1 OR5T2 OR5T3 OR5V1 OR5W2 OR6A2 OR6B1 OR6B2 OR6B3 OR6C1 OR6C2 OR6C3 OR6C4 OR6C6 OR6C65 OR6C68 OR6C70 OR6C74 OR6C75 OR6C76 OR6F1 OR6J1 OR6K2 OR6K6 OR6M1 OR6N1 OR6N2 OR6P1 OR6Q1 OR8U3
Column: jf3c08230_si_001.pdf-7-OR5M8

Genes (34): OR5M9 OR5P2 OR5P3 OR5T1 OR5T2 OR5T3 OR5V1 OR5W2 OR6A2 OR6B1 OR6B2 OR6B3 OR6C1 OR6C2 OR6C3 OR6C4 OR6C6 OR6C65 OR6C68 OR6C70 OR6C74 OR6C75 OR6C76 OR6F1 OR6J1 OR6K2 OR6K3 OR6K6 OR6M1 OR6N1 OR6N2 OR6P1 OR6Q1 OR8U3
Column: jf3c08230_si_001.pdf-7-OR5M8_1

Genes (29): OR6S1 OR6T1 OR6V1 OR6X1 OR6Y1 OR7A10 OR7A17 OR7A5 OR7C1 OR7C2 OR7D2 OR7D4 OR7E24 OR7G1 OR7G2 OR7G3 OR8A1 OR8B12 OR8B2 OR8B3 OR8B4 OR8B8 OR8D1 OR8D2 OR8D4 OR8G1 OR8G5 OR8H1 OR8H2
Column: jf3c08230_si_001.pdf-8-OR6S1

Genes (28): OR6T1 OR6V1 OR6X1 OR6Y1 OR7A10 OR7A17 OR7A5 OR7C1 OR7C2 OR7D2 OR7D4 OR7E24 OR7G1 OR7G2 OR7G3 OR8A1 OR8B12 OR8B2 OR8B3 OR8B4 OR8B8 OR8D1 OR8D2 OR8D4 OR8G1 OR8G5 OR8H1 OR8H2
Column: jf3c08230_si_001.pdf-8-OR6S1_1

Genes (32): OR10A2 OR10A3 OR10A4 OR10A5 OR10A6 OR10A7 OR10AD1 OR10AG1 OR10C1 OR10D3 OR10G2 OR10G3 OR8H3 OR8I2 OR8J1 OR8J3 OR8K1 OR8K3 OR8K5 OR8S1 OR8U1 OR8U8 OR8U9 OR9A2 OR9A4 OR9G1 OR9G4 OR9G9 OR9I1 OR9K2 OR9Q1 OR9Q2
Column: jf3c08230_si_001.pdf-9-OR8H3

Genes (30): OR10A2 OR10A3 OR10A4 OR10A5 OR10A6 OR10A7 OR10AD1 OR10AG1 OR10C1 OR10D3 OR10G2 OR10G3 OR8I2 OR8J1 OR8J3 OR8K1 OR8K3 OR8K5 OR8S1 OR8U1 OR8U8 OR8U9 OR9A2 OR9A4 OR9G1 OR9G4 OR9G9 OR9I1 OR9Q1 OR9Q2
Column: jf3c08230_si_001.pdf-9-OR8H3_1

Genes (28): OR10G4 OR10G6 OR10G7 OR10G8 OR10G9 OR10H1 OR10H2 OR10H3 OR10H4 OR10H5 OR10J1 OR10J5 OR10K1 OR10P1 OR10Q1 OR10R2 OR10S1 OR10T2 OR10V1 OR10W1 OR10X1 OR10Z1 OR11A1 OR11G2 OR11H1 OR11H12 OR11H2 OR11H4
Column: jf3c08230_si_001.pdf-10-OR10G4

Genes (26): OR10G6 OR10G7 OR10G8 OR10H1 OR10H2 OR10H3 OR10H4 OR10H5 OR10J1 OR10J5 OR10K1 OR10P1 OR10Q1 OR10R2 OR10S1 OR10T2 OR10V1 OR10W1 OR10X1 OR10Z1 OR11A1 OR11G2 OR11H1 OR11H12 OR11H2 OR11H4
Column: jf3c08230_si_001.pdf-10-OR10G4_1

Genes (28): OR11H6 OR11L1 OR12D2 OR12D3 OR13A1 OR13C2 OR13C3 OR13C4 OR13C5 OR13C8 OR13C9 OR13D1 OR13F1 OR13G1 OR13H1 OR13J1 OR14A16 OR14A2 OR14C36 OR14I1 OR14J1 OR14K1 OR51A2 OR51A4 OR51A7 OR51B2 OR51B4 OR51B5
Column: jf3c08230_si_001.pdf-11-OR11H6

Genes (27): OR11L1 OR12D2 OR12D3 OR13A1 OR13C2 OR13C3 OR13C4 OR13C5 OR13C8 OR13C9 OR13D1 OR13F1 OR13G1 OR13H1 OR13J1 OR14A16 OR14A2 OR14C36 OR14I1 OR14J1 OR14K1 OR51A2 OR51A4 OR51A7 OR51B2 OR51B4 OR51B5
Column: jf3c08230_si_001.pdf-11-OR11H6_1

Genes (31): OR51B6 OR51D1 OR51E1 OR51E2 OR51F1 OR51F2 OR51G1 OR51G2 OR51I1 OR51I2 OR51L1 OR51M1 OR51Q1 OR51S1 OR51T1 OR51V1 OR52A1 OR52A5 OR52B2 OR52B4 OR52B6 OR52D1 OR52E1 OR52E2 OR52E4 OR52E5 OR52E6 OR52E8 OR52H1 OR52I1 OR52I2
Column: jf3c08230_si_001.pdf-12-OR51B5; jf3c08230_si_001.pdf-12-OR51B5-G5S_I102T_P160L

Genes (17): OR52J3 OR52K1 OR52K2 OR52L1 OR52M1 OR52N1 OR52N2 OR52N4 OR52N5 OR52R1 OR52W1 OR56A1 OR56A3 OR56A4 OR56A5 OR56B1 OR56B4
Column: jf3c08230_si_001.pdf-13-OR52J3

Genes (16): OR52K1 OR52K2 OR52L1 OR52M1 OR52N1 OR52N2 OR52N4 OR52N5 OR52R1 OR52W1 OR56A1 OR56A3 OR56A4 OR56A5 OR56B1 OR56B4
Column: jf3c08230_si_001.pdf-13-OR52J3_1

Genes (46): OR1A2 OR1B1 OR1D2 OR1I1 OR1K1 OR1L1 OR1L3 OR1L6 OR1N1 OR1Q1 OR2A1 OR2A12 OR2A14 OR2A25 OR2A4 OR2A5 OR2A7 OR2AE1 OR2AG1 OR2AG2 OR2B11 OR2B6 OR2C1 OR2C3 OR2D2 OR2D3 OR2F1 OR2F2 OR2G2 OR2H2 OR2J1 OR2J2 OR2J3 OR2L2 OR2L3 OR2L8 OR2M2 OR2M7 OR2S2 OR2T10 OR2T11 OR2T12 OR2T27 OR2T29 OR2T34 OR2T5
Column: jf3c08230_si_001.pdf-14-Receptor

Genes (48): OR10A2 OR10A4 OR10A6 OR10C1 OR10D3 OR10G2 OR10G3 OR2W3 OR4C16 OR4D11 OR4D6 OR4K13 OR4K14 OR4K5 OR4L1 OR4M1 OR4S1 OR5AR1 OR5D14 OR5D18 OR5H14 OR5H15 OR5L1 OR5L2 OR5M10 OR5M11 OR5M9 OR5V1 OR5W2 OR6A2 OR6B1 OR6F1 OR6J1 OR6K3 OR6N1 OR6N2 OR6Q1 OR6S1 OR6T1 OR8A1 OR8D4 OR8J1 OR8J3 OR8S1 OR8U1 OR8U8 OR9A2 OR9G1
Column: jf3c08230_si_001.pdf-15-OR2T8

Genes (47): OR10G7 OR10G8 OR10G9 OR10H1 OR10H3 OR10H4 OR10H5 OR10J5 OR10P1 OR10R2 OR10S1 OR10V1 OR10W1 OR10X1 OR11A1 OR11L1 OR12D2 OR12D3 OR13D1 OR13F1 OR14A2 OR14C36 OR14I1 OR14J1 OR51A2 OR51A4 OR51A7 OR51B2 OR51B5 OR51B6 OR51E1 OR51F1 OR51G1 OR51I2 OR51M1 OR51Q1 OR51S1 OR51V1 OR52A5 OR52B6 OR52H1 OR52I1 OR52I2 OR52K2 OR52N1 OR52N2 OR52N4
Column: jf3c08230_si_001.pdf-16-OR10G4

Genes (5): OR52R1 OR52W1 OR56A4 OR56A5 OR56B1
Column: jf3c08230_si_001.pdf-17-OR52N5

Paper: PMC10921549
